Paper: PMC10879170 (part 2 of 3)
Source: Rummagene, which extracts columns of genes from supplementary tables. Genes are given as human symbols even where the study used another organism, and not in the table's order.

Column: 41598_2024_54724_MOESM3_ESM.xlsx-regulation_of_cytokine_producti-geneSymbol
Genes (683): LTBP1, FLT4, FGR, GPAM, TNFRSF21, C3, CCR7, BCL3, PTPN22, IL23A, STAT3, MERTK, CD6, MC1R, ADCY7, IL1A, NUTF2, F2, TRPM4, IL33R, CXCL17, IRF5, CD74, CRYBA1, FADD, BCL6B, PDE4D, GPATCH3, POLR2L, CD226, RELA, S1PR3, TNFRSF8, LAMTOR5, NFKB2, DDX21, SLC11A1, TRIM6, UFD1, FKBP1A, CD200R1, LGALS9B, IGF1, CX3CL1, ACE2, ZP3, ACOD1, CD3E, IFNL1, PANX2, POLR3GL, UBE2L6, FURIN, IL1R2, HAVCR2, RAC1, IL6, MMP8, IL4, LBP, IFNA2, TICAM1, VTCN1, FN1, SOCS5, TLR3, ABL1, SLAMF1, HPSE, NFKB1, NLRX1, HLA-DRB1, JAK2, AGER, ZNF580, APOD, SLAMF6, POLR3B, REL, EIF2AK3, DEFB124, RORA, POLR3C, FCN1, NMI, ACKR1, ARG1, ANGPT1, CD276, TWSG1, ERBIN, BTK, CCR2, TRIM56, TRAF3, CCL1, IL37, CD274, PTAFR, RPS6KA4, STMP1, SCAMP5, TRIL, SELENOS, SCRIB, RIPK1, TNFSF4, INHA, CMKLR1, ATG5, LURAP1, CTNNB1, IL18, TGFB1, ARNT, TNFRSF1B, CSK, PARK7, EREG, IL33, HOMER2, SULF2, LRRC19, HFE, LILRB4, PTGER4, PYDC2, APP, TNFRSF14, ANXA4, CARD18, POLR3A, NR4A3, DDT, NOS2, IFI16, CLNK, WNT5A, CD34, DHX36, CIDEA, ITGB8, MALT1, ALOX5, EPX, NFAM1, ZFP36, FZD5, IL17A, NOD1, CARD9, HGF, ABCD1, NODAL, LUM, IRF4, CYBA, TLR7, GHSR, LGALS9C, PDCD1LG2, CD40LG, CEBPG, ZBP1, EOLA1, TNFAIP3, RGCC, SSC5D, OTUD5, BANK1, POSTN, DEFB114, HSP90AB1, TYROBP, UBASH3A, MIF, POLR2F, FOXJ1, SAA1, PYDC1, INHBA, CD46, IFNGR1, NLRP7, TLR6, IL12A, LY96, CEBPB, IFNG, HLA-F, MYB, HHLA2, DICER1, IRF1, MEFV, PPP1R11, AFAP1L2, CD81, IL17F, PSEN1, SERPINF2, XBP1, POU2AF1, CRCP, ASB1, CD28, SOD1, BRCA1, EGR1, CHID1, IL12RB1, RNF125, DRD2, SLC2A10, PQBP1, ISG15, BCL10, RNF26, PYHIN1, INHBB, BTNL2, TLR5, C1QTNF4, STAT6, CACTIN, ATF4, AXL, NFKBIL1, IRAK3, IRF7, AZU1, LTF, ITCH, POLR2H, POLR3D, PIN1, ERMAP, ARFGEF2, GIT1, NCKAP1L, SORL1, PRKDC, HDAC9, PTPRS, PRKCZ, NLRP3, LPL, ADRA2A, HMHB1, AIM2, POLR3G, TAX1BP1, IL5RA, CD86, BTN3A3, CEACAM1, PANX1, CD160, MAVS, ARRB2, LILRA2, NOX1, RIOK3, GAS6, ATF2, HK1, BAP1, GSTP1, ITGAV, TGFB3, CSF1R, IL36R, CYLD, LILRA5, NLRP10, SYK, TUSC2, IFT54, GHRL, ELANE, CD33, ERRFI1, SIGLEC16, ZFPM1, GAPDH, PLA2G3, TREX1, INAVA, POLR3H, WNT3A, IL27RA, SUZ12, HLA-DPB1, LRP1, XRCC6, HSPB1, EPHA2, DHX9, CHIA, LGALS9, FFAR4, HLA-B, PPM1B, APPL2, TLR1, HERC5, DTX4, IL23R, PTPRJ, IL4R, CD244, OSM, TSKU, SMAD7, ISL1, ORM1, SETD2, NPTN, C5AR2, ARRB1, POLR3K, PRKCQ, CRP, PLD4, CR1, TRAIP, IFNB1, TRAF2, TREM2, CD80, LYN, SMAD3, CD14, AKAP8, CGAS, PPARA, MRE11, JAK3, C5, CCL3, GBA1, CARD11, RNF128, CSF2, MOG, TRIM21, GBP1, SPHK1, DDX3X, AIF1, PTGS2, RARA, F2R, CREB1, IL6R, GPRC5B, ITGB6, PIBF1, EIF2AK2, IL2, IFIH1, BST2, PRG3, TGFB2, YY1, TRIM16, UCN, ADAM17, LAG3, HOMER3, GBP5, SLC7A5, NDFIP1, CD96, PELI1, CD200, USP50, HSP90AA1, SPN, IL1RAP, POU2F2, RPS3, TIGIT, OTUD7B, RNF216, POLR2E, STAT5B, PYCARD, XRCC5, BPI, PIK3R1, MBP, PDE4B, FRMD8, NFATC4, TRIM25, INS, BTN2A1, TRAF6, HYAL2, IL13, IL27, ANXA1, KLF2, FFAR3, LTB, MAPKAPK2, BTN2A2, MDK, HTR2B, IL18R1, BTN3A2, LILRA4, THBS1, HDAC7, MAPKBP1, PANX3, CD2AP, AGPAT1, RSAD2, TRIM27, NLRC3, IL21, CLEC4A, IL17RC, CCDC88B, MAPK13, IL17RA, MAPK14, LITAF, C1QBP, SFTPD, GPNMB, NAV3, FFAR2, P2RX7, TLR8, MAP3K7, KAT5, CASP8, LRRFIP1, CAPN2, IL10, DDX41, NLRC5, DHX33, BTN1A1, IGF2BP3, HLA-A, IL17B, NLRP4, CARD16, ADAM8, SCIMP, RELB, FOXP3, APOA1, TOMM70, PTPN11, PGLYRP2, RIPK3, TBK1, PTPRC, ATP2B1, UBE2J1, APOA2, SEMA7A, TLR9, MMP12, CD58, DDIT3, BCL6, LEF1, LY9, POLR2K, MYD88, CPTP, LRRC32, HMOX1, FFAR1, ICOSLG, FCER1G, CCL19, ATP6AP2, IRF8, IL12B, CASP1, TMSB4X, BTNL8, RNF135, HLA-G, CLC, FOXP1, STING1, LAPTM4B, APPL1, MACIR, NLRP12, HSPA1B, TLR2, EZR, RUNX1, IL26, CHRNA7, CX3CR1, ZCCHC3, TXK, C3AR1, VSIG4, FERMT1, GPSM3, RAET1G, STAT1, ALOX15B, IL16, NLRP1, CD47, TRIM32, CLEC9A, SYT11, SASH3, HDAC2, C5AR1, B2M, RAB7B, CD4, LEP, HSPD1, HLA-DPA1, SELENOK, TMF1, POMC, TLR4, ILRUN, PRKD2, MNDA, TBX21, ROCK2, NLRP2, HLA-E, PML, TSLP, POLR3E, IL1R1, CLU, TRIB2, DHX58, POLR1C, IDO1, NR1H4, CLEC7A, IL6ST, IGF2BP2, SULF1, MAST2, PDCD4, CADM1, HIF1A, PAEP, SIRPA, IL15, TIRAP, LGALS7B, SARS1, IKBKE, PTPN6, CD83, SCGB1A1, TSPO, FCGR2B, LILRB1, RIGI, MAPK11, HMGB1, LTA, IL7, KLF4, F3, RPS6KA5, IL1B, ABCD2, CUEDC2, PLCB1, GSDMD, PLA2G1B, BTN3A1, EP300, WNT11, MAP2K5, SRGN, VSIR, TIA1, CXCL6, CHUK, PER1, IRAK1, SERPINB7, ADIPOQ, CYP1B1, HILPDA, HSPA1A, SOCS1, CCBE1, C1QTNF3, POLA1, HMGB2, SNAI2, CREBBP, CD40, IL12RB2, LAPTM5, POLR3F, NLRP9, FLOT1, CLEC6A, RASGRP1, SIGIRR, BTNL9, EBI3, NPLOC4, CARD8, KIR2DL4, IL36RN, CRTAM, IGF2BP1, AGT, GATA3, IL20RB, SPTBN1, NLRC4, MCOLN2, SERPINE1, UBA7, ARHGEF2, GLMN, PLCG2, CRLF2, MAP2K3, CYRIB, BTNL3, ORM2, DLL1, CD84, PRNP, XCL1, PCBP2, IL9, CD36, TWIST1, F2RL1, CCN4, TNF, AGPAT2, CDH3, GATA6, LGR4, IL17D, GATA4, PF4, LILRB2, KPNA6, F11R, MUL1, CD2, ARG2, SERPINB1, CD24, ZC3H12A, RIPK2, TRIM15, NOD2, HRAS, HEG1, NDRG2, INPP5D, SMAD4, PLD3, PGLYRP3, TMIGD2, GDF2, IRF3, ADCYAP1, AKIRIN2

Column: 41598_2024_54724_MOESM3_ESM.xlsx-regulation_of_cell_activation-geneSymbol
Genes (550): HLA-DPB1, MYO18A, FADD, HLX, SAMSN1, NR1D1, IGF1, BANK1, CD80, EXOSC6, MPL, CCR7, PGLYRP2, IGLL5, SOCS5, ICOS, TNFSF9, LILRB4, CD40LG, LBP, CNR2, IL6, SLC7A1, FOXJ1, NSD2, KLRK1, PLA2G4A, GLI2, SMAD7, LILRA5, SLC39A10, IGLL1, CD38, IL36B, CAPN3, CRLF2, IL12B, STAP1, VSIR, PJA2, CD84, HLA-DRB1, PRKAR1A, SFRP1, VAV1, ADAM8, HLA-DOA, CHRNB2, IGL, CD70, FER, CCL21, HMOX1, IL36R, SPHK2, CAMK4, STAT5B, EGR3, TLR4, ATM, TNFRSF18, CARD11, IL23A, CRTAM, SOX13, HAVCR2, FBXO7, IDO1, ERBB2, GPNMB, THOC1, EPO, SOCS6, CD276, MICA, SOX11, FYN, SASH3, PTPN11, BST1, CGAS, SNX4, CD300A, GAB2, MAD1L1, HSPH1, KLRC2, ADGRE2, CEBPB, PKN1, CCR2, DUSP3, TNFSF14, HMCES, ARG1, TOX, TBC1D10C, DCAF15, TNFSF8, CD81, CTSC, ABL1, VTCN1, RHBDD3, HMGB1, GNRH1, TMIGD2, RAC2, EBI3, RNF41, TAFA3, CX3CL1, TLR9, TFRC, PLA2G2D, PRKG1, KARS1, PRAM1, SOX15, SIRPG, NCK1, FLT3LG, HLA-E, CNR1, PLA2G3, NOS3, SH3RF1, IL13RA2, SFTPD, NFKBIZ, MAD2L2, VAMP7, CSK, AP3D1, IL18, HSPD1, NDFIP1, TESPA1, LILRB2, LGALS1, CD2, TP53BP1, XCL1, MYB, AP1G1, SCGB1A1, FLOT2, MAPK8IP1, TNIP2, SUPT6H, RASAL3, AIF1, IGF2, PRKDC, RUNX3, PGLYRP3, PDCD1, CYRIB, CD9, CD22, BTK, FCGR2B, VAMP8, TNFSF11, LILRB1, SERPINE2, RAG1, PDPN, MZB1, BCL6, PLEK, LILRA2, BLK, TREX1, LEF1, NCKAP1L, SPACA3, EFNB1, MIF, IFNL1, DTX1, CBLB, MARCHF7, IKZF3, PTAFR, FERRY3, F2, ICOSLG, SLC15A4, SOX12, MMP14, GRAP2, ZMIZ1, CD320, PDPK1, IL12RB1, TNFRSF4, ZP3, BMP4, TAC1, IL20RB, TARM1, AXL, THBD, FES, VSIG4, SYT11, TNFSF18, CBFB, SLAMF8, BLOC1S3, CEACAM1, CD40, SDC4, CD55, SPN, NOD2, BCL10, SIT1, NKAP, GLMN, PLA2G2A, SHH, CD274, AHR, STXBP2, NRARP, MYD88, IL33, CD5, HLA-DRA, RUNX1, MFHAS1, LRFN5, PRNP, STX4, ENPP3, PLA2G10, DMTN, DLG1, SIRPA, DPP4, VAV3, ZC3H8, IL2, SH3KBP1, PCID2, CORO1A, PDGFA, TGFB1, RIF1, ATP11C, GPER1, SRC, MSH2, CYP26B1, CD19, PRKCZ, TRAF6, DNAJA3, CD46, TNFAIP3, GRB2, TIPE2, VCAM1, RPS6KA1, PAG1, LRRC32, NECTIN2, TNFRSF1B, SHPK, FGR, CDC42, PLA2G2F, NFATC2, F2RL1, MMP8, LAPTM5, CLC, FANCD2, CCL19, RHOH, TCF7, SART1, THY1, TLR6, CEBPA, ZFP36L2, PAK1, HLA-DRB3, LOC102723407, ZFP36L1, GATA3, PIBF1, RAC1, PIK3R1, DLG5, CLPTM1, TIRAP, RC3H1, SOS2, GPAM, CELA2A, GAS6, MILR1, LOC102724971, LOXL3, CASP3, LGALS9B, GATA2, ADA, TREM2, JAK2, CD86, HLA-DPA1, BPI, IL5, PIK3R6, SHLD3, EFNB3, GPR137B, HHLA2, CCL5, SPHK1, IL15, SLC46A2, PRDX2, IL27RA, PELI1, LRRK2, PIK3CA, YES1, PRELID1, NR1H3, KMT5C, TXK, CD6, FOXN1, SOCS1, PRKCA, IHH, DROSHA, CD33, PAK3, PPP2R3C, GRN, WNT5A, IL23R, SIRPB1, INPP5D, CLEC4G, TYRO3, HAMP, HLA-G, ITPKB, CD226, LDLR, CD47, IRF4, FOXF1, KMT5B, CD1D, INHA, IFNB1, MDK, AKT1, LGALS9C, TNFRSF13C, HFE, CD160, NFKBID, HLA-A, INHBA, MALT1, CDKN1A, EXOSC3, VNN1, CD177, CD28, IGFBP2, PTPN6, IFNA2, CD27, CLCF1, NCK2, SOD1, CD200, PDCD1LG2, TIGIT, BTLA, HMGB3, NFAM1, FOXP3, IL4, TSPAN32, KAT2A, IRS2, TNFSF13B, ZNF683, PDGFRA, TYROBP, IL12A, IRF1, PAWR, SPTA1, ADGRF5, RARA, HES1, PNP, XRCC6, ITGAM, CLEC7A, IL4R, LGALS9, FGL2, CD83, UBASH3B, SELENOK, CD4, GPR183, SOS1, CTLA4, DUSP10, BTN2A2, LMO1, LAMP1, FGL1, HLA-F, GAL, UNC13D, SPINK5, PAXIP1, SHLD2, TSLP, SH2B3, RPS3, TTBK1, SHLD1, SYK, LYN, PRKCQ, ZP4, RC3H2, IL13, CCN2, SOX4, LST1, IL31RA, IL21, TICAM1, ITGB2, IL7, CD24, RIPK3, IL1A, HLA-DMB, SCRIB, PTPRC, WNT3A, IL27, MEF2C, STXBP1, LEP, LMO4, IFNG, PTPN2, ZC3H12A, PDGFRB, GLI3, EMILIN1, ZNF335, PCK1, AP3B1, PDGFB, TMEM131L, PYCARD, TNFRSF13B, ALOX12, IL2RA, APOE, TGFBR2, LAX1, FCER1G, NLRP3, PARP3, CLNK, LAT, IL1B, IL7R, MNDA, ARG2, CD300LF, ZBTB7B, C1QTNF1, ANXA1, ZBTB1, XBP1, JAK3, CLEC4D, IL33R, BCL2, LCK, MAP3K8, PTPN22, CST7, FANCA, CCL3, DOCK8, NR4A3, CD209, CD74, PRKCD, TNFSF13, RORA, CCDC88B, TWSG1, FGF10, TNFSF4, LGALS7B, ZAP70, MERTK, LGALS3, TBX21, IL6ST, TNFRSF14, CD3E, HAVCR1, CR1, ADAMTS18, SELP, PAK2, HRG, RIPOR2, KLRC4-KLRK1, FCRL3, AGER, METTL3, F11R, IL10, RIPK2, PLSCR1, CAV1, THBS1, BAD, LAG3, CCL2, MLH1, ZBTB16, TNFRSF21, PRDM1

Column: 41598_2024_54724_MOESM3_ESM.xlsx-cytokine_production-geneSymbol
Genes (724): IL17D, IRAK1, F2R, HFE, VSIR, ACOD1, PDCD4, ZC3H12A, MACIR, HMHB1, PPARA, TSLP, MAPKBP1, SLAMF1, SULF2, PDE4B, CCR7, POLR2F, CD28, FCER1G, HILPDA, CD24, WNT3A, C3AR1, IL6R, IRF7, ADAM8, LGALS9C, SOD1, BTN2A1, CSF1R, POLR2L, FADD, GATA6, RASGRP1, IL33R, POLR2H, BTN1A1, GATA3, SMAD4, CSK, PDE4D, DRD2, LY96, LRRFIP1, POLR3G, TICAM1, PLCB1, SERPINB7, RIPK3, CD46, ABCD1, CCL3, NUTF2, SLAMF6, GPNMB, USP50, PCSK5, IGF2BP3, NCKAP1L, BTNL8, BATF, AIRE, ZP3, TLR2, PYCARD, BCL10, EP300, ICOSLG, TMSB4X, LGALS9B, PYDC2, IL13, CRCP, IKBKE, FOXP3, NFATC4, IL1R2, RPS6KA4, SIRT1, IL16, ATF4, B2M, BANK1, MAPK11, ARG2, MAVS, IL1RAP, LILRB2, MUL1, SETD2, IL12RB1, SCIMP, ADIPOQ, PYHIN1, MDK, PTPN11, IL1A, POLR3B, NFATC2, ERRFI1, ZCCHC3, GSDMD, RSAD2, MC1R, ASB1, PIK3CD, IL1B, IL18, ITCH, TMEM106A, CLU, CX3CL1, ATP2B1, ANXA4, ZBP1, PLA2R1, IL33, NRROS, SLC7A5, FFAR4, LRP1, IL5RA, IFNB1, HSPA1B, IL12A, HYAL2, S100A9, DICER1, IL1R1, TBK1, IL12B, MYD88, IL15, ISG15, SELENOS, ILRUN, TIGIT, FOXP1, POLR3F, LILRA4, REL, CARD8, STMP1, MERTK, BTN2A2, TLR3, LTBP3, LACC1, ARRB2, LILRB4, LAPTM4B, HDAC7, MEFV, PRKCZ, KLF2, NFATC3, SRGN, IL23A, SOCS5, SOCS1, DDT, SFTPD, XBP1, INHA, TRIM15, NR1H4, CADM1, GATA4, TMED10, OSM, ARFGEF2, PCBP2, CD160, IGF1, ATF2, IL4, CRYBA1, EPX, S100A13, POMC, TNFAIP3, CD40LG, HLA-B, KIR2DL4, INAVA, BAP1, GAS6, IL27, HSPA1A, EPHA2, JAK3, RARA, AFAP1L2, NLRC4, MMP8, GIT1, FERMT1, TRIM25, SERPINF2, CD244, UBE2J1, TNFRSF14, IFNG, PAEP, STOML2, CRTAM, CD33, ADAMTS3, G3BP1, IRAK3, HLA-DPA1, CHGA, LAMTOR5, MCOLN2, CCDC88B, LTF, CMA1, TGFB2, TRIM56, TGFB1, SULF1, NOX1, ZFPM1, IL26, AGER, ACE2, CAPN2, RPS3, PER1, CD96, FLT4, PML, PTAFR, CD3E, CLEC4A, APPL1, MAPK13, BTN3A1, IL23R, RAET1G, FCGR2B, DDX41, HEG1, APOD, RIPK1, CREB1, CCR2, LAPTM5, TLR1, IFI16, IL18R1, CARD11, NPTN, PSEN1, SPTBN1, GHRL, CASP8, STING1, TLR8, RNF216, SYK, CMKLR1, CD40, IL17A, RIPK2, IL17B, POLR3D, PARK7, CX3CR1, ZNF580, DEFB114, TRAF6, HLA-DPB1, IL21, PIN1, SSC5D, STAT5B, LEF1, ARHGEF2, CD200, UFD1, HTR2B, PIK3R1, SPHK1, SCGB1A1, TRIM27, DHX36, BPI, ALOX5, IL17F, PLA2G3, TNFRSF8, CCL19, CD6, DDX3X, FGR, ZFP36, UCN, IL17RC, CD80, CRLF2, CHID1, RAB1A, CLNK, STAT1, TRIM6, IRF8, PLD4, CD34, NOS2, CSF2, BTN3A2, FOXJ1, VSIG4, IDO1, C3, PLA2G1B, FRMD8, PYDC1, PTPRC, AGPAT1, RIGI, MYB, CEBPB, IL7, TWSG1, CACTIN, HSP90AB1, IL12RB2, LRRC32, ITGAV, ABCD2, GPAM, PTGS2, CD81, TOMM70, TNF, CD274, GBA1, PRG3, IL37, HDAC9, NFKB1, PRKD2, LBP, DDX21, C5AR1, POLR2E, CARD16, CARD18, SUZ12, EIF2AK2, IL9, MAPK14, ITK, IL17RA, NODAL, FLOT1, AIM2, NLRC3, ADCYAP1, FN1, APOA2, CD83, RUNX1, CPTP, IFT54, IL6, ARRB1, DHX33, NFKBIL1, INHBA, CDH3, GSTP1, IL10, STAT3, ITGB8, IRF5, LILRA5, MAP3K7, ARNT, LTBP1, CYRIB, OTUD5, S1PR3, RELA, TRAF2, HK1, TIRAP, ALOX15B, CUEDC2, SPN, CD2, KAT5, EBI3, IL36R, MALT1, GPATCH3, IL27RA, INPP5D, POLR1C, NLRP1, TLR4, ABL1, LAG3, GBP1, FFAR3, ORM2, BCL3, TAX1BP1, NFATC2IP, IFNL1, HLA-E, XRCC5, VTCN1, HIF1A, CD200R1, HOMER3, LILRA2, TBX21, GPSM3, BCL6B, TWIST1, NLRP4, PTPRS, SIGIRR, BTN3A3, FURIN, UBE2L6, ATG5, XCL1, HSPD1, HMGB2, AXL, RAC1, IL2, PGLYRP3, CR1, NLRX1, GPRC5B, CEACAM1, LUM, F2, WNT11, HLA-A, MAP2K3, F11R, CD47, GDF2, NFATC1, CRP, TGFB3, FZD5, SERPINB1, HAVCR2, LITAF, MOG, FFAR1, FFAR2, TLR5, IGF2BP2, NLRP12, NLRP7, F2RL1, HMOX1, IL6ST, TSKU, TRAF3, CYLD, POLR3A, TRIL, PPP1R11, HERC5, TMIGD2, BTNL9, NLRP10, TLR6, CARD9, LPL, NDFIP1, IL36RN, CLEC7A, RELB, RORA, BST2, CHI3L1, ADRA2A, CASP1, EIF2AK3, PLCG2, PTPN6, LGALS9, SYT11, WNT5A, CGAS, ANXA1, SMAD3, MBP, PGLYRP2, THBS1, SARS1, F3, SMAD7, MMP12, RNF128, POLA1, ADCY7, ARG1, DTX4, HSP90AA1, LTB, ZBTB7B, CHUK, ACKR1, ERMAP, CIDEA, FCN1, AZU1, LEP, PELI1, NLRP3, NLRP2, PF4, NR4A3, BCL6, C5, P2RX7, FKBP1A, TRPM4, ERBIN, PNP, NFAM1, LGR4, SERPINE1, INHBB, UBA7, NOX5, POLR3K, TREM2, SAA1, HRAS, MNDA, ANGPT1, LILRB1, RFTN1, C1QTNF4, RIOK3, UBASH3A, CD226, LYN, PDCD1LG2, RNF26, ORM1, HLA-F, NOD2, SIRPA, HSPB1, HOMER2, KIT, PLD3, PIBF1, RAB7B, MAST2, NDRG2, NOD1, LGALS7B, POU2AF1, TNFRSF21, DHX58, SCRIB, BTNL3, ADGRG1, TMF1, TRIB2, HDAC2, APOA1, NFKB2, HLA-G, AKAP8, TRAIP, ROCK2, CCBE1, SLC11A1, MAPKAPK2, CLEC9A, IRF4, CHIA, CHRNA7, CREBBP, CEBPG, ELANE, TRIM16, NMI, BRCA1, TRIM32, EOLA1, IL4R, IL20RB, KLRF2, CD276, OTUD7B, DENND1B, NPLOC4, SASH3, SORL1, KLF4, KPNA6, MRE11, RGCC, CLC, APPL2, RNF135, SELENOK, JAK2, PANX2, ISL1, CD58, DDIT3, RNF125, CD14, SPHK2, PPM1B, SCAMP5, POLR2K, C1QBP, AIF1, AGT, IFNGR1, CXCL6, LRRC19, PRKDC, TUSC2, TXK, IGF2BP1, MIF, STAT6, NFAT5, S100A12, EZR, IFNA2, CD36, TNFSF4, SLC2A10, BTK, CLEC6A, DEFB124, ADAM17, CXCL17, XRCC6, PTGER4, HHLA2, CD86, CCN4, PHB1, S100A8, NAV3, PRKCQ, AKIRIN2, NLRC5, CD74, GLMN, APP, IRF3, POLR3GL, TLR9, AGPAT2, TRIM21, MAP2K5, PTPRJ, PRNP, TREX1, SEMA7A, HGF, POLR3H, RPS6KA5, PTPN22, LURAP1, SNAI2, LTA, INS, TIA1, ITGB6, PQBP1, EGR1, CYP1B1, HPSE, PANX3, GHSR, CTNNB1, BTNL2, C5AR2, GBP5, EREG, DHX9, C1QTNF3, IFIH1, TNFRSF1B, DLL1, GAPDH, IRF1, CCL1, LY9, POLR3E, POSTN, PANX1, TSPO, KAT2A, CD2AP, HMGB1, POU2F2, SIGLEC16, POLR3C, YY1, PIK3CG, TYROBP, CD84, HLA-DRB1, ATP6AP2, TLR7, CYBA, CD55, NLRP9, CD4

Column: 41598_2024_54724_MOESM3_ESM.xlsx-inflammatory_response-geneSymbol
Genes (715): AOC3, CCN4, CXCL10, FOLR2, APCS, CCL11, PPARD, CTSC, LIAS, CHST1, NLRC3, PPARG, BIRC2, PYDC5, ECM1, TREM1, UCN, CD47, TLR4, SLC11A1, TICAM1, HMOX1, PTGS1, ANXA1, PLD4, PIK3CG, IDO1, ANO6, TNFSF4, NOX4, PDCD4, TCIRG1, SOCS5, DUOXA2, WDR83, CCL4, C5AR2, ICAM1, MMP26, XCR1, SNX4, CXCR4, FOXF1, DUOXA1, KRT16, PTPN2, S1PR3, CCR3, APOL3, CCL14, TLR8, RHBDD3, TREX1, OGG1, UGT1A1, SAA2, PLAA, NAPEPLD, MAS1, TPST1, CXCL13, IL10, DEFB114, VPS35, HRH1, CCL1, CCL16, VNN1, SGMS1, CXCL2, FPR1, IL17A, APOA1, CCN3, SIGLEC1, DNASE1, SOCS3, REL, SHARPIN, TLR1, ITGA2, TLR6, UNC13D, DUSP10, LTB4R2, SBNO2, NLRP10, AGT, IL6, LY75, F11R, SYK, LBP, PARP4, LTA, MEP1B, PGLYRP2, ACKR1, ADCY8, HRH4, TSLP, CCL17, IL17F, PLA2G3, TAC1, ORM2, PLA2G2E, SERPINF2, SCYL1, GAL, IL17RC, FANCD2, NOTCH1, FEM1A, HPR, TBK1, CAMK4, TMSB4X, RELA, LYN, ADORA1, PTPRC, MAP2K3, IL5RA, NR1D2, CSRP3, EPO, NFKBIA, TNFRSF1A, DNASE1L3, HAMP, IL17C, NFKB1, CEBPB, RAC1, ITIH4, TYRO3, NRROS, RPS19, PRKCQ, PIK3CD, IL4, GSDMD, FFAR4, TRADD, TRIL, IL36B, ACOD1, MRGPRX1, NFKBIZ, CASP1, ACKR2, PLA2G2D, MDK, LEP, IL22RA2, PDE2A, STAT3, S100A9, MGLL, MMP3, IL15, F2, SAA1, LXN, NDFIP1, ABCF1, NCR3, CYSLTR1, BMP2, ADCYAP1, CNR1, MYLK3, MCPH1, STAP1, GPR4, TSPAN2, ALOX5, SNCA, IL38, ABCC2, APPL2, SIRPA, VAMP7, CCL7, NLRC4, NOD1, GPX1, CD163, NOS2, PER1, SETD6, CCL22, ADCY1, TLR5, LY96, ZC3H12A, CCL3, PROC, ITGB6, KPNA6, IL6ST, CCL3L3, IL1B, TIPE2, CCL19, ASS1, CDK19, GBA1, IL17D, IL20RB, CD36, CALCA, CCL25, LPL, IL1R2, JAK2, CCL24, C3AR1, ZNF580, STING1, PTGIS, FN1, AOAH, IL17B, EXT1, NFE2L2, STAT5B, TNFSF11, NLRP12, CELA1, CD200R1, IL31RA, XCL1, IRF3, SCYL3, CYP26B1, NFAM1, PARK7, IGF1, F3, PTGFR, CHID1, CLEC7A, JAM3, BIRC3, PLA2G2A, AFAP1L2, CLOCK, BTK, HLA-E, SELP, WFDC1, CD68, IL22, F2RL1, SCN9A, GPR32, FUT7, C2CD4B, ABHD12, ITGB2, CERS6, CCR7, CD96, PSMB4, REG3A, NLRX1, ADA, CST7, FPR3, SPHK1, IL23A, ABCD1, MGST2, ZBP1, HDAC9, CRP, EDNRB, RIPK1, REG3G, CSF1R, CD28, PTN, SPP1, GBP5, PLSCR1, IFNG, IRGM, ALOX15, C4B, CD14, CCL18, FNDC4, AHCY, STAB1, IL10RB, AGER, TBXA2R, GPS2, IGFBP4, BCL6B, C1QTNF12, EIF2AK1, NUPR1, NFATC3, IL37, STK39, ADGRE5, IL27, MVK, ADAMTS12, SNAP23, MMP9, CX3CL1, F12, ACVR1, HMGB2, SERPINC1, CXCL11, APOE, IL18, PLA2G4B, GSTP1, ITGB1, PTAFR, LY86, CRHBP, LDLR, PSTPIP1, C2CD4A, IL17RA, PNMA1, PTGES, ITGAL, DHX9, F8, SYT11, APOD, ADORA3, HGF, CCL26, DPEP1, WNT5A, ORM1, DAGLB, NFATC4, C1QTNF3, DAGLA, SHPK, TMIGD3, THBS1, TEK, CYLD, SELENOS, CHIA, TNIP3, NOX1, GHSR, CARD18, ETS1, OLR1, TTBK1, PTGER4, HAVCR2, KRT1, PBK, FOXP3, AZU1, NDST1, IL18R1, CXCL6, TRAF3IP2, HMGB1, PLD3, CCL20, GPR33, SDC1, TAFA3, LRFN5, IKBKB, AGTR1, ADAM8, CD40LG, IL4R, CMA1, LIPA, POLB, GPRC5B, IL34, NLRP9, GPER1, IRF5, C5AR1, BST1, HFE, PXK, CCR2, NAIP, CSF1, MS4A2, LILRB4, CCL21, IL25, IL2RA, KLRG1, FOS, PTX3, IL36RN, CCRL2, IL23R, S100A12, APOL2, RELB, SAA4, CD6, CELF1, GHRL, MEFV, AHSG, HDAC4, CNR2, PLA2G7, HYAL2, MSMP, CCR5, RORA, CDH5, TLR10, MAPK7, PTGIR, CCR1, UFL1, TNIP1, THEMIS2, SELE, F2R, FFAR2, PSMA1, LOXL3, PPBP, GRN, PTGER2, MMP25, AREL1, NLRP4, VCAM1, CMKLR1, CAMK1D, FFAR3, FCGR2B, IL20, EGFR, IL36G, KARS1, ACE2, ELF3, LRRK2, IL5, TNF, H2BC1, RPS6KA5, CCR4, TLR7, GPR68, BLNK, TGFB1, SIGLEC10, HLA-DRB1, KLF4, RIPK2, CCR6, USP18, TIMP1, MAPK13, CHUK, AGTR2, ITCH, HNRNPA0, PROK2, HP, INS, B4GALT1, ABCC1, FANCA, S100A8, BAP1, ZYX, CCL4L1, CIITA, IL33R, GGT5, PRKCZ, MFHAS1, CD180, TAC4, PIK3AP1, RB1, AIM2, SIGIRR, CXCR3, ISL1, NPY5R, IL9, GJA1, TNFRSF1B, ESR1, PTGDR, BMP6, GPR17, TNIP2, NLRP3, GATA3, TGM2, NR1H3, SPATA2, APPL1, C5, ATM, TLR3, LRRC19, ADGRE2, PLP1, ADIPOQ, TOLLIP, MAPKAPK2, LYZ, SCGB1A1, CD5L, MMP8, OSMR, CXCL1, PRKD1, CRH, SLAMF8, LGALS9, VAMP8, FABP4, IKBKG, IL36R, CHST4, PTGER1, GPSM3, NFX1, BRD4, OPRM1, BCL6, UMOD, HYAL1, SMAD3, KLKB1, CASP5, LAT, NR1D1, TIRAP, RARRES2, IL1RN, ADCY7, IL16, KDM6B, PSMA6, CD200, IFI16, MACIR, IFI35, CCL2, TFR2, NFKBID, HK1, NLRP6, CHST2, C4A, SUCNR1, CCL3L1, SOD1, NR1H4, PF4V1, APP, IL2, PRDX2, PRDX5, CCL5, SMPDL3B, PTGER3, ABCD2, TUSC2, OTULIN, CCL23, PJA2, CALCRL, DAB2IP, LPCAT3, IFNA2, NLRP7, SERPINA1, TNFAIP6, NOTCH2, NT5E, PF4, IL12B, IL13, PLGRKT, IL18RAP, SERPINF1, CD44, AP3B1, BMPR1B, DROSHA, CYBB, CEBPA, IL1A, ASH1L, BDKRB2, FPR2, MAPK14, MYD88, NMI, HYAL3, SERPINE1, ADORA2A, PYCARD, DDT, NLRP2, IL6R, IRAK2, LOC102724197, IL33, LTB4R, IL36A, TICAM2, CDO1, CYP4F11, AKNA, CYBA, BDKRB1, TLR9, AIF1, LILRA5, LACC1, TNFSF18, PTGS2, CXCL9, SERPINA3, SEMA7A, CHI3L1, HSPG2, HDAC5, CXCR2, RPS6KA4, CASP12, CXCR6, CREB3L3, PYDC2, ENPP3, MIF, SCUBE1, GPR31, IL1RAP, CTNNBIP1, ZP3, HIF1A, IL21, ATRN, IL1R1, AKT1, CUEDC2, SCG2, NLRP1, ELANE, CCL8, OSM, HCK, KNG1, AIMP1, AXL, ODAM, IL17RE, TACR1, SMAD1, GGT1, CD40, PLA2G4C, TRIM55, METRNL, KIT, NOD2, TNFAIP3, PPARA, RBPJ, TNFRSF11A, TREM2, FOXP1, XIAP, CCL15, CXCL17, PRKCD, C3, ADM, RICTOR, CCL13, CXCL8, PRCP, GIT1, CXCL3, EPHA2, MBL2, CD200R1L, NPFF, CXCL5, P2RX1, TNFRSF4, XCL2, CASP4, CD81, TLR2

Column: 41598_2024_54724_MOESM3_ESM.xlsx-cell_chemotaxis-geneSymbol
Genes (299): ADGRE2, CXCL5, FGF1, JAML, SLC8B1, CALCA, CX3CL1, GAS6, SYK, MAPK1, DEFA1B, CAMK1D, RIPOR2, CXCL6, CXCL12, HSD3B7, S100A12, GSTP1, RAC1, S100A8, AZU1, TRPM4, NOTCH1, EDNRB, VEGFC, LGALS3, CCL8, TNFSF18, PREX1, NR4A1, PDGFRB, FGF4, IL34, CXCL2, SBDS, CXCL17, CCR5, FGF18, C5, CCL19, DPP4, PDGFB, CCR4, OXSR1, PADI2, S100A14, CORO1B, ARRB2, CCR10, MSTN, F7, FCER1G, CXCR5, CXCR6, DEFB104A, PIK3CD, CCL21, MSMP, GPR183, TMSB4X, LYN, HRH1, SRP54, VEGFA, CH25H, CXCR1, TNFSF11, THBS4, PRKCD, CMKLR1, RARRES2, DEFB130A, ZNF580, CCL28, BIN2, CSF1R, SAA1, CXCL11, CCL14, SLAMF8, IL23A, PDE4B, RIN3, DNM1L, NOD2, DEFB103A, KLRC4-KLRK1, VAV3, EDN3, C1QBP, STK39, TPBG, IL10, ITGB2, PTK2, TAFA4, NRP1, CCR7, PARVA, CCL15, EDN1, ABCC1, CCL22, CCR6, CCL3L1, DEFB124, NUP85, ELMO2, SERPINE1, WNT5A, MTUS1, PTK2B, LBP, EDN2, ACKR2, DEFB130B, GPR15LG, CCL5, CCRL2, P2RX4, PTN, C5AR1, SCG2, RHOG, MIF, SMOC2, MDK, PIK3CG, FLT1, STAP1, PPIB, ACKR3, CXCL14, DEFB104B, VEGFD, CXCL3, PLEKHG5, VCAM1, RPS19, IL6R, SLIT2, ADAM17, MCU, LEF1, PRSS56, CCL16, CXCR2, PIKFYVE, SLC12A2, DEFB109B, DEFB4A, CYP7B1, ALOX5, EPHA2, FGFR1, DAPK2, HGF, IL17RC, PIP5K1A, CX3CR1, HSPB1, CCR1, JAM3, PGF, ANXA1, CCL1, DDT, C3AR1, ITGA1, NCKAP1L, FGF16, CKLF, LYST, CXADR, CSF3R, LGALS9, CXCR3, CNR2, CCL25, VEGFB, CCL11, XCR1, EPHB1, CXCR4, AIF1, TGFB2, PTPRO, CCL13, PIP5K1C, CCL3L3, PRKCQ, CORO1A, MST1, PRKD2, DPEP1, MAPK3, FFAR2, CXCL16, HMGB2, ADAM8, CCN3, XCL1, PDGFD, MPP1, GBF1, C5AR2, PF4, THBS1, HRG, LGMN, CD300H, CCR9, CCL20, LOX, GAB1, CCL3, GPSM3, S1PR1, CCL17, CXCL13, WNK1, CCL26, PRKD1, CXCL8, S100A7, MOSPD2, CSF1, DEFB103B, AGTR1, TNFRSF11A, KDR, RAC2, IL4, DEFA1, CCR2, FGF2, CD74, PDGFRA, SWAP70, HOXB9, VAV1, PLXNB3, FPR2, PLA2G7, IL6, MMP28, NBL1, CXCL9, CCL4L1, CCL18, S100A9, CCL27, EGR3, SFTPD, AKIRIN1, IL16, IL12A, PPIA, CCL2, BST1, XCL2, CCL23, TIRAP, CCL4, CXCL1, HMGB1, ADAM10, SEMA5A, ARHGEF16, ANO6, ACKR4, KLRK1, CREB3, RAB13, CALR, TMEM102, CRK, CCR3, GREM1, HBEGF, CHGA, TRPM2, CXCL10, BCAR1, LPAR1, MET, PPBP, PF4V1, F2RL1, PLA2G1B, KIT, CCL24, DUSP1, CRKL, CCR8, TIAM1, DOCK4, BSG, CCL7

Column: 41598_2024_54724_MOESM3_ESM.xlsx-response_to_bacterium-geneSymbol
Genes (614): BNIP3, SMAD6, SIRT2, H2BC11, RARRES2, CHIT1, TIMP4, ADIPOR2, NR1H3, KCNJ8, ZG16, GKN2, RELA, CCR7, F2, LYPD8, C4BPA, LPO, SNX3, TBXA2R, INAVA, ERBIN, CLPS, APOB, TGFB1, DEFB103A, GCH1, SEH1L, CXCL1, LILRA2, LYG1, FGFR2, IL13, AXL, MLH1, HNRNPA0, ADH7, LYZL6, LPL, GGT7, LYZ, IL12B, IRAK2, CSF2RB, F2RL1, CD274, RBPJ, ATP4B, B2M, OCIAD1, ADIPOQ, S100A8, PLA2G1B, LALBA, GBP7, EPHA2, NLRP6, STAR, HLA-A, H2BC10, ROMO1, ZC3H12A, HMGB2, TRIB1, WFDC11, PRDX2, CYP1A2, BMP2, SOD2, FCN2, S100A7, RAG2, FGB, OPTN, CCL2, ABCC2, ABL1, DEFB127, H2BC6, SHC1, FGA, RPL39, TLR5, PPM1D, PPBP, SHPK, PGLYRP4, IL10, VIM, JAK2, PDE4B, SELE, CAV1, NLRP3, PLCG2, CDK19, CD86, HPGD, BCL3, AKIRIN2, ADAM9, EPO, ADAM17, H2BC12, BMP6, PF4V1, DEFA1B, TRAF6, LGALS9, DEFB130A, HLA-DRB1, CARD16, PCK1, GSDMC, IL36A, CSF2, WFDC3, FKBP5, FER, LRG1, GPR15LG, SNCA, C4BPB, CD96, WFDC10B, GIT1, MPEG1, CD80, CD1D, UPF1, GBP4, OTUD5, CD160, DEFB134, FZD5, LOC102723407, CD40, AKT1, THRSP, WFDC12, C3, MAPK14, TREM2, PRKCA, MAOB, WFDC10A, IFNAR1, CCR5, PTPN22, CAPN2, NFKBIB, OAS2, IL37, DEFA5, RGS1, MR1, CCDC80, DEFA1, LYN, DEFB132, GNG12, KLK3, GFI1, ARG2, NUGGC, SCN7A, NFKBIL1, EPPIN, LY86, SPAG11B, CCL3, NOS3, DEFB126, ADAMTS13, H2BC4, BPIFA2, TBK1, NCOR2, PTGER1, LILRB1, LILRB2, MGST1, CASP3, ICAM1, TRIM41, TF, LDOC1, CDC73, SRC, CXCL8, GNRH1, RNASE8, GZMA, ANXA3, ARG1, VEGFD, LCE3A, GALP, CA5B, CARD8, GPM6A, DUSP10, CARD9, DEFB104B, DEFB119, IL23R, TLR2, LITAF, IL27RA, CXCL6, MBL2, GPC3, LEAP2, NOTCH1, SCGB1A1, GNLY, DEFB130B, STAB2, CXCL9, RNASE7, GSTP1, DEFB4A, IL38, HSF1, DEFA4, PLAAT3, VIL1, CD55, ADAMTS5, FGR, CFP, DEFB125, CYP1A1, RNASE6, LCE3B, TFPI, ANKRD1, TRIM5, AKAP8, DEFB136, GPX1, CX3CL1, MEF2C, BCL10, NOTCH2, SRR, NFKBIA, GSDMB, SBNO2, DEFB115, DEFA3, CACTIN, IL22RA1, IGLL5, DEFB131B, PTGFR, IKZF3, CXCL13, DEFB131A, PRB3, COCH, GHSR, PF4, NFKB1, NOD2, TMF1, ZFP36, LCN2, DAB2IP, ALPL, RAB1A, SCARB1, GSDMD, CYP27B1, GGT5, LY96, CMPK2, HAVCR2, CXCL5, PYCARD, MAPK1, IL23A, NOS2, TLR9, TLR6, WNT5A, DEFB103B, GBP2, SERPINB9, FPR2, TMEM229B, FER1L6, UGT1A1, SPN, RIPK2, PTGES, SELENOS, HDAC5, NLRC5, DEFB105A, TICAM1, ANKRD17, CST11, S100A12, FOXP3, CCL5, STAB1, NFKB2, IFI44, HLA-B, MPO, PRG2, SIRPA, FABP4, SPARC, CCL20, PNLIPRP2, COLEC12, SIGLEC16, CASP1, DEFB110, IL10RA, IRF8, CYRIB, PRKCD, NOCT, GSDMA, HMCN1, DEFB123, BPI, PI3, DEFB112, IRF3, NAIP, DROSHA, IGLL1, TH, RNASE3, LYST, PALM3, GRN, FGF10, IRF5, EDN1, IL27, CHUK, BAIAP2, ATP2A2, PGLYRP2, CSF3, CNR2, CASP8, ASS1, UMOD, TUSC2, CHGA, PDCD4, TNIP2, BANK1, PRKCE, DEFB1, WFDC5, TLR3, DEFB105B, SASH1, SEMG2, SELP, PGLYRP1, CA3, CX3CR1, S100A14, IL6, FASLG, DEFB135, TRIM6, SLAMF8, UPK1B, WFDC13, WDR35, CD180, LOC102724971, LBP, IL7R, CDK4, CD6, LTF, PLSCR4, TNFSF4, FCER1G, NAALADL2, HTN3, RPL30, DEFB108B, NLRP10, TSPO, IL6R, CHD7, NOD1, HCK, IRGM, IL18, H2BC7, RPS6KA3, MAPKAPK2, LCE3C, TNFRSF14, CAMP, PDCD1LG2, PAF1, H2BC8, IL17A, FOXP1, IGL, CYBA, LACRT, SYT11, MAPK8, DMBT1, MAPKAPK3, IL36RN, RPS6KB1, REN, NOS1, WDR83, AKAP12, IFNE, ADGRL2, PLA2G6, IL36B, ELANE, PPARD, DEFB116, GJB6, S100A9, OPRM1, LSM5, TLR4, IL24, GJB2, PGC, CD4, CLDN1, IRAK1, HLA-E, SCIMP, C5AR1, TNFAIP3, DCN, CTSG, AZU1, IRAK3, PCK2, MRC1, CD24, GJA1, SPAG11A, F2R, IDO1, STATH, RAB29, CUBN, EDNRB, LIAS, KLK7, XBP1, STAP1, MICA, FUCA2, SIGIRR, DEFB128, MS4A1, CPS1, NLRC4, CITED1, SERPINE1, FMO1, MGST2, DGKB, OCIAD2, DEFB124, PYGL, PTAFR, BDKRB1, HTN1, GGT1, SLC22A5, SGMS1, PENK, NLRP1, JCHAIN, CD36, TNFRSF1B, SSC5D, KRT6A, THBD, RNF5, KMO, SLC17A5, CD14, JUN, TNFRSF1A, SEMG1, WFDC2, HAMP, LTA, TNFSF8, DEFB106A, CEBPE, HMGB1, CEP192, WASL, PPARGC1A, IL1B, PTGER4, PABPN1, HP, DHX58, NR1D1, FCGR2B, ADGRB1, IL12A, LRAT, KLK5, CXCL3, MAVS, ERAP1, CXCL2, RHOA, ALAD, TAB2, IL36G, DEFB106B, ST13, REG3G, CYP2E1, SFTPD, CNR1, PTGIR, TAC1, PPP1R11, H2BC21, BAIAP2L1, VCAM1, PELI1, NR1H4, ACOD1, CCDC186, CTR9, AQP1, DEFA6, PRPF8, WFDC9, TNIP3, TICAM2, PRDX3, ISG15, LYG2, RPS19, TRDN, CXCL11, MALT1, EPX, LOXL1, GBP6, SPINK5, DEFB118, ANG, SLC11A1, IL17F, TLR1, TIRAP, TNF, H2BC12L, JUND, DEFB104A, CXCL10, VGF, DEFB113, CD68, DCD, DEFB114, NLRP7, IL1A, BPIFA1, ADH5, PLAC8, CNP, PLSCR3, GPR31, LOC102724197, C4B, CHMP5, SLPI, CRP, MAPKBP1, TNFRSF11A, DEFB121, PLA2G2A, MYD88, HDAC2, PGLYRP3, DEFB129, PLAA, SYK, FAM20A, CEBPB, ADM, CCR4, MAPK3, FOS, DEFB109B, RAB14, REG4, MTDH

Column: 41598_2024_54724_MOESM3_ESM.xlsx-adaptive_immune_response-geneSymbol
Genes (420): KLRK1, CD40, ICOSLG, ZAP70, HLA-DMB, MR1, ADA, CD79A, FGA, FCER2, LILRB5, NLRP3, STX7, CD80, RAG1, CD274, HLA-DPA1, IFNA6, SASH3, HLA-DOB, RORC, LILRA6, TNFRSF13B, IL10, RIF1, HLA-DQA1, PAG1, LOC102724971, RAB27A, RFTN1, IFNB1, TGFB1, AIRE, NFKBID, PDCD1LG2, C1QBP, BTNL8, MASP2, IFNA17, RSAD2, MALT1, CLC, RNF168, PTPRC, CD74, TNFRSF17, LAG3, LAX1, IL4I1, TLR8, IGLL1, PVR, BCL6, C8G, IL27, CD247, HLA-DRB4, MAD2L2, BTLA, NSD2, CD55, LTA, CD160, C1QC, CD46, TFRC, KLRC1, KLRC4-KLRK1, CEACAM1, PRKD2, ZP3, BTN3A1, IL1B, IL13RA2, CD6, ADCY7, HLA-E, TRAT1, MYD88, LOXL3, C4B, PDCD1, HPRT1, CTSC, CTSH, SWAP70, HMCES, HLA-DRB3, PTK2B, ANXA1, TRAF6, NDFIP1, EXOSC3, B2M, CLEC4G, EBI3, EXOSC6, IL12RB1, SHLD2, PKN1, SOCS5, HLA-DQA2, SUSD4, C1R, FCER1G, SPN, IL6ST, ARG2, NFKB2, LILRB4, MLH1, BTK, CD28, VTCN1, RC3H2, C4A, INPP5D, BCL3, LIME1, ZBTB7B, CLEC4D, CTLA4, TNFSF4, IL40, SIGLEC10, MEF2C, TNFSF18, ADGRE1, IFNA16, IL17RA, TNFSF13B, MCOLN2, IFNA14, BATF, SKAP1, MYO1G, ALOX15, APCS, XCL1, ENTPD7, PLA2G4A, OTUD7B, HLA-DQB1, SIT1, C7, IL33R, RC3H1, ERCC1, JCHAIN, FCAMR, IRF7, GZMM, CD27, IL4, LOC102723407, HPX, GPR183, CD3D, HSPD1, CD244, C1QA, NOD2, EIF2AK4, TNFRSF11A, C3, HMHB1, C5, THEMIS, CD70, HLA-DRB1, LAT2, PAXIP1, SCART1, NCOR2, ORAI1, TXK, IL7R, LILRB1, DENND1B, TSC1, TP53BP1, WAS, LY9, NLRP10, CRACR2A, UNC13D, TFEB, IFNA5, CCR2, IL18R1, SERPING1, BTN3A3, CLEC6A, CLEC4C, C4BPB, PHB1, CD86, HLA-DRB5, C9, CFI, IL12A, ITK, TREX1, LILRB3, STAT3, IFNA21, TMEM98, MCOLN1, KLRD1, JAM3, RELB, MAP3K7, FADD, TNFRSF21, NFKBIZ, CD8A, CLCF1, ZC3H12A, HFE, PRKCQ, CCL19, SLC22A13, OTUB1, CD1C, IL33, SLC11A1, RNF125, KMT5B, HLA-DOA, FCRL4, MSH2, NBN, GAPT, CSK, CD1D, IL12B, RNF8, HLX, CXCL13, CD1B, TRIM27, CD3G, FOXP3, MBL2, ARG1, C8B, KLHL6, CD81, HLA-B, C8A, TRAF2, IL23R, IFNA4, CD8B2, LAMP3, CLU, RORA, IL6, C1RL, MICA, TNFAIP3, IFNA8, CR1, IL2, HLA-DQB2, DUSP10, LILRA3, CTSL, DBNL, FYN, IFNA7, PIK3CD, IRF4, PRKCD, ICAM1, TNF, SLC15A4, PRKCB, CD226, CAMK4, EOMES, NECTIN2, CRP, EMP2, LAIR1, SUPT6H, RNF19B, SIRT1, TCIRG1, IL4R, IL17A, FOXJ1, MTOR, THOC1, KMT5C, IFNE, MICB, TNFRSF13C, TNFRSF14, JAK2, CLEC10A, HRAS, SLAMF6, LILRA1, CLEC4M, HAVCR2, IFNG, BACH2, HLA-G, C4BPA, CCR6, TRB, CD40LG, AZGP1, LILRB2, CLEC4A, PYCARD, IL18, CD1A, CD79B, CD48, TNFSF13, C2, PRF1, FGL1, FCGR2B, C1S, ERAP2, UNG, SHLD1, C1QB, ZBTB1, TLR4, IFNA1, HLA-F, CD7, IL17F, IFNW1, HMGB1, EXO1, GATA3, LAT, HLA-DPB1, SEMA4A, PRR7, FGB, DCLRE1C, JAG1, SMAD7, HLA-DRA, BMX, IL20RB, PPP3CB, TFE3, IFNA10, TBX21, SHLD3, SAMSN1, TNFRSF1B, AGER, IRF1, CR2, ALCAM, PRKCZ, ADAM17, FZD5, IFNA13, LIG4, IL23A, CD4, HLA-DMA, TAP1, BTN3A2, PIK3CG, SLAMF1, LEF1, IFNK, HLA-A, MSH6, CYRIB, UNC93B1, CTSS, FUT7, SLAMF7, CD3E, SLA2, FBXO38, C6, IGLL5, PRDM1, CD8B, TRPM4, LYN, PTPN6, RIPK2, SYK, TAP2, SH2D1B, IL1R1, ERAP1, HLA-C, MARCHF8, PARP3, GNL1, IL27RA, SH2D1A, IFNA2, JAK3, BCL10, IL18BP, CD19, TRA, CD1E, IL6R, IGL, RIPK3, CD209, TARM1, ZNF683, CD84
